Paper: PMC2938263
Gene lists read by software from the paper's tables and supplementary files (Rummagene). Names were converted to human gene symbols, whatever the organism studied; row order is not kept.

Column: 6605823x2.xls-a_cox_univ_SNP_11q13-Unnamed_5
Caption: Click here for additional data file
Genes (25): MRPL21 NADSYN1 ANO1 LTO1 KRTAP5-10 IGHMBP2 CCND1 KRTAP5-11 FGF3 FGF4 GAL PPP6R3 DHCR7 CPT1A MRGPRF TESMIN MRGPRD KRTAP5-9 TPCN2 CTTN MYEOV PPFIA1 FGF19 FADD SHANK2

Column: 6605823x3.xls-cox_univ_affy_11q13_pbs-Unnamed_3
Caption: Click here for additional data file
Genes (23): IGHMBP2 PPFIA1 TPCN2 DHCR7 ANO1 LTO1 CCND1 FADD PPP6R3 SHANK2 TESMIN GAL KRTAP5-9 NADSYN1 KRTAP5-8 CPT1A MYEOV FGF3 FGF4 MRGPRF CTTN FGF19 MRPL21
